Source: Rummagene, which extracts columns of genes from supplementary tables. Genes are given as human symbols even where the study used another organism, and not in the table's order.

Genes (680): CASP6, MLNR, KDM4B, NOS2, PIN1, ITGA4, TGM2, IL1B, EPHA8, CPT1A, KLK3, SLC6A3, ITGAV, PTGFR, F2, SLC18A3, MC1R, ITGA2B, VDR, OPRK1, PRKCB, PSMB8, CBX8, CCR2, FAP, PARP1, PIM2, SELE, APP, EPHB2, LTA4H, ZAP70, ADRB1, CDK9, ACKR3, CXCR3, CCKAR, PTPRA, MMP10, HDAC4, JAK2, PTGER4, RRM1, SERPINE1, PARP15, PTPRC, PDE8B, HTR7, FPR2, HCAR2, YARS1, ERBB2, TMPRSS15, KMT2A, HDAC3, C5AR1, CASP9, CPA1, FDFT1, LGALS3, GSTA2, ADRA1B, PPARA, DRD3, AGTR2, HDAC6, PRSS1, GRM2, AXL, TMPRSS6, NOS1, EPHA6, BHMT, PTGDR2, GPR142, SLC6A9, ACLY, EHMT2, GTF2A1, CASP2, PTPN2, CTSH, HAGH, NCOR1, CA12, HSP90AA1, SLC47A2, CPA3, HDAC8, BACE2, BDKRB1, QRFPR, TNK2, EPHB1, ADAM17, PCSK6, KLK1, TBXAS1, SLC10A2, XPNPEP1, ACE, EZH2, EPHB3, AURKA, CPN1, TBXA2R, CALCRL, PSENEN, NCOR2, ENPEP, DHFR, GSTA1, HRH3, EGLN2, EHMT1, MMP2, PDF, KDM2B, CAPN2, GLUL, PPARG, KDM6B, UGCG, EDNRB, PPP1CA, ABL1, KDM2A, ADCY5, PSMB9, IGF1R, CBX4, CTSE, ACVRL1, DRD1, HPRT1, CCKBR, NTSR2, HTR2C, TPP2, TYMS, OXTR, STAT6, PDE7A, KISS1R, RET, GNPAT, PTGER3, ERN1, DRD2, TRHR, HTR1A, SIRT3, ACE2, CHEK1, OGA, ADRA1D, CASP7, CHRM5, PREP, SYK, GRIA2, BIRC3, CA1, EPHA1, KYNU, SSTR2, KIF11, CTNNB1, CASP5, PSMB5, KCNH2, NAALAD2, RASGRP1, S1PR1, PTGS2, CFTR, TNFRSF10A, ADAM8, PYGL, ITGB5, TYK2, RPS6KB1, PPP2CA, PRMT1, PRKCG, MBTPS1, HSD11B1, PSMB2, PIK3CB, CPB1, KDM5C, SRD5A2, MME, ADORA3, ADRB3, GCGR, MMP9, EPHA5, EDNRA, PLA2G4A, IMPDH2, IMPDH1, GRM8, PIK3CD, GRIA1, CDK6, NNMT, EGFR, GPR35, CFB, HDAC10, MERTK, ALK, SLC47A1, LCK, GGPS1, DPP4, CDK2, CXCR4, MAOA, CCR1, GLO1, MAPK14, APEX1, DOT1L, CNR2, CDC7, SETD2, GALR1, MMP7, PTGER2, PARP2, MPI, PLA2G1B, ECE1, TACR3, F11, GRK6, HK1, MLX, EGLN3, ADAMTS4, P2RY12, MTOR, CCNA2, PSMB10, SLC6A11, FFAR1, PRKCH, FURIN, PIM1, HPN, GRIA4, CCR8, HSD11B2, CA14, FLT3, IRAK4, STK3, CCR3, REN, TAAR1, MPG, ESRRG, GRPR, TKT, CMA1, SCARB1, ADRA2B, MAPK9, MAP3K9, PPP5C, SETDB1, EPHB4, PADI2, ADRB2, PCSK1, SORT1, MTR, PDE4B, BRCA1, MAGI3, P2RX7, MC3R, S1PR2, CHRM4, CASP4, PRKCD, CASP8, PRMT3, DPP7, ADK, JAK3, TRPV1, ASAH1, PTK2B, SLC22A6, PGGT1B, SIGMAR1, MMP1, MDM2, CCR5, PDE5A, EZH1, PTPN6, CASR, GSTM1, TACR1, CA5B, PLK1, NEU4, SLC5A2, C3AR1, PRKCI, TYR, MC4R, KDM4A, ITGB7, SRC, NPR3, SLC5A1, GABBR1, HDAC1, PSEN2, SELL, NMBR, CTSD, CXCR2, PLG, SLC1A2, PTK2, DHODH, HMGCR, PRKDC, INMT, UNG, TMIGD3, MEN1, ITGA3, AVPR1A, UTS2R, ST3GAL1, SSTR3, MMP17, CFD, CASP1, GRM6, PSMB1, MAG, AKT1, BTK, AVPR2, SUV39H1, AGTR1, UBA1, MET, MAP2K7, SPHK1, BRAF, DNPEP, EPHA4, LAP3, SLC19A1, ADAM10, PTPN1, SLC6A2, PPP1CC, CACNA2D1, DPP8, CASP3, HLA-A, HSD17B3, XIAP, GRK2, FPGS, UBE2I, PPIA, BMP1, MMP15, NOD2, PGC, GART, PTGIR, PGA5, CDK5R1, MKNK2, CPM, SSTR4, F10, GRM4, GALR2, GZMB, MMP3, GRM5, PLA2G2A, CA9, GRB2, NR3C1, GCLC, HSPA1A, ERAP1, NMUR2, KDM4E, JAK1, SLC1A1, ESR2, CA4, GRIK5, GABRR1, KDM5A, SLC15A1, TH, GPR34, HRH2, PDGFRA, KDM4C, MMP26, SELP, PADI1, PTGDR, ADAMTS5, SPSB2, MAPK1, CTSL, KMO, S1PR4, SIRT2, ACER2, PRMT5, CTSG, FOLH1, TPSAB1, PDE4D, CHRM3, GRIA3, SRD5A1, GRM1, PRKCE, SMYD2, PDYN, MMP14, ITGA2, CARM1, MAPKAPK2, AKT3, ATIC, MMP8, PCSK5, MMP13, ROS1, EPHA2, PIK3CA, TPH1, GNRHR, PTGES, CTSB, DNMT1, MANBA, CD22, HDAC11, SOAT1, NR1I2, TUBB1, TMPRSS11D, FCER2, PDGFRB, S1PR5, DPEP1, P2RY1, ADAM9, F7, CSNK2A2, IL2RA, KARS1, KEAP1, CA13, ERAP2, NPFFR2, GBA1, MAPK8, PDE4A, F2R, RNPEP, SETD7, GABBR2, LDHA, AKR1B1, KDM3A, HLA-DRB3, NMT1, CYP26A1, PLAT, HDAC2, CTSK, ALOX5, SF3B3, PIM3, ITGB1, CELA1, CDK1, ACACA, GRIK2, PRKD1, F12, KLKB1, SLC1A3, SLC6A13, HK2, PRKCA, CTRC, OPRL1, STAT3, ENPP2, GHRL, NR1H4, HLA-DRB1, CDK4, DPP9, SLC6A4, XPNPEP2, PARP10, CA5A, IDE, PIK3CG, CSNK2A1, NMUR1, AVPR1B, NPY4R, FABP4, SEM1, CNR1, PNP, GSK3B, EPHB6, TOP2A, PRSS3, MRGPRX1, FKBP1A, PTGER1, CAPN1, FLT4, AKT2, ACACB, MAP3K8, MGAM, GRM3, DLG4, PADI3, ILK, LIPG, CTSA, HSP90AB1, ELANE, NTSR1, MMEL1, FYN, BCAT2, ADRA2C, ROCK2, GALK1, IDO1, TACR2, TDP2, PEPD, KDR, NPPA, DNMT3B, TEK, EGLN1, FGFR1, NOS3, ADAM12, CA6, LIPC, METAP1, NOTUM, MAP3K14, PPM1B, GRIK1, GSTK1, CTSC, LTB4R, ODC1, NPC1L1, SSTR1, ARG1, HTR2A, CHIA, CHRND, DDOST, TYRO3, AMPD3, MMP16, ESR1, CASP10, AMPD2, KMT5A, OPRM1, ITGAL, S1PR3, LNPEP, BIRC2, PTGS1, EPHX2, NEK2, DGAT1, ENGASE, MMP12, CCND1, ADORA2A, PROC, CBX7, F2RL1, CA2, PLA2G5, CPT2, SHC1, ADRA1A, C1S, HGFAC, KDM5B, TOP1, WDR5, ANPEP, TNF, ADORA1, PLAU, PAK1, NPFFR1, ITK, MC5R, FUCA1, CAMK2D, NAAA, PRLR, CPB2, GFPT1, SIRT1, IKBKB, ST14, MTHFD2, KDM1A, GHSR, GSTP1, GRM7, SLC22A12, CTRB1, CHRM1, PRKD2, CHRM2, HTR3A, NRP1, BACE1, CA7, SLC6A1, OPRD1, NPR1, FNTA, HTR2B, CCNT1, PADI4, PARP14, SSTR5, GRIK3, MAPK10, SCN9A, F3, FPR1, EPHA3, FOLR1, ADRA2A, CETP, METAP2, NEU2, PAM, EPHA7, NEU3, SLC7A5, CTSS, HRH1
Column: 13020_2024_949_MOESM2_ESM.xlsx-collected_targets-Saiga_antelope_horn

Genes (2163): CDK13, GPI, CSNK2B, DOCK7, RINT1, ADAR, MYOT, SOCS1, TP53BP2, CLPB, SLC25A15, SPTBN1, ELP1, SPP1, F3, BTD, DNAJC19, SGCE, CHUK, SERPINE1, GUF1, PADI4, TNFRSF13C, TUBGCP5, LCK, PIAS3, SELPLG, SPATA22, AGA, ALPP, MAFG, HLA-DRB1, CYFIP1, DIP2B, IFNA2, SLC25A42, IQSEC2, VAMP8, GALK1, H2AC18, HNMT, MT-CYB, ACADM, CD70, AP2M1, MGAM, HNRNPA1, CENPB, IGFBP3, TBK1, GKN1, ABHD16A, SLC12A3, IKBKE, TPM1, PRRC2A, MYL2, GABRA2, DNMT3L, CCK, DLAT, IL11, CAD, PLG, CELF4, SV2C, PVALB, AARS1, ENO2, IAH1, SRGAP3, GCM2, BFSP2, RHOBTB2, COG5, FGG, FGF10, GCK, HPX, DYRK4, RAB4A, BLK, SLC25A22, CLN3, CHMP4B, TNXB, VPS51, NLRP1, LAMP2, CLIP2, TRAM2, ICOSLG, G6PD, FIP1L1, DDAH2, STX6, RNASEH2C, GLP1R, UGT1A4, ATP7A, CSF3R, PTH, FOXP2, STAT5B, ADA2, PCDH19, DCDC1, GZMM, STK38, SYT4, TRIT1, PRPS1, EXT1, ZNF30, TRAPPC9, GC, IFIH1, UBE2L3, TLR9, PLA2R1, NEXMIF, MAEA, CSNK1G1, IL24, PTH1R, TFEB, PABPC1, PCDHGC5, MT-ND6, SNIP1, CCL3, B2M, ISG20, APP, NF1, PARP1, SLC6A3, TNFSF12, ACBD5, RERGL, MCM7, TNFSF15, ADA, NPRL2, OCA2, MT-CO2, ZBED1, SELL, PDHB, PRKCD, BCS1L, ATP13A2, SOST, FCN1, ADORA2A, GPAA1, SOD1, RBP4, IER3IP1, PDHA2, TEKT1, NDC80, FKTN, MRM2, RHCE, SATB2, OAS1, SLC25A18, COL4A1, CXCR3, ASXL3, SIRT1, KLK3, CLDND1, NOD2, SLC9A9, FCN3, PRL, MMP12, LMNA, CA5A, IDO1, SPTAN1, OTUD5, GDNF, ABAT, SMCR8, NSD2, EFHC2, UBAP2L, TFF2, CFH, CPLX1, NOS3, ALDOA, CDKN1A, SORD, SLPI, UBA2, CCDC85C, ZNF221, MTHFR, CRP, ASPHD1, BANK1, OR10J1, WDFY4, LOC102724428, CASP3, FCGR3B, USP18, SON, SLC5A7, IFNA17, PYDC1, PRKN, NF2, RAD21, RIT1, CYP51A1, ERCC2, PPARG, MVP, UMPS, LIMK1, HSP90AB1, PECAM1, STING1, MET, SNX22, NBEAL2, KLHL20, FCGR1A, KCNJ6, HCN1, SDC1, IL6R, PIGS, HLA-DQA2, CHRFAM7A, ASAH1, WWOX, LAMC3, STX16, LIPA, HYCC1, CLEC4C, PAFAH1B1, TRAPPC2L, CACNA1H, ASPNAT, MEAK7, NUP214, IBA57, KCNE1, WDR45, HBZ, TBCD, JAKMIP1, TRMT1, DTYMK, TSPO, C4B_2, TRPV1, EIF2B4, CSTB, CCDC136, DNASE1L3, IGFBP7, NDUFA1, DNMT1, PNPLA1, SAG, CXCL9, GRIN2C, MICA, URM1, SHPK, LY6G5C, TOP1, MSTN, VARS1, MADCAM1, DPEP2, UNC13A, NRM, PROC, BCL2, TEKT2, CYP2E1, CDSN, ELAVL1, OAS2, TRIM8, SLC25A12, GABRA4, PIGN, AMFR, EHHADH, LAMC2, SH2D3A, PPT2, MTOR, OTOG, SDHA, SRRM2, CLU, GPRIN1, FAM167A, DNAAF4, ZFPM2, SLC25A13, GPR37, CCR4, SIGLEC1, ANO3, MYBPC3, SULT1A1, MYO18A, CEP85L, TNFSF13, FANCG, HIF1A, SPG11, DEFA1, HBA1, DMD, ACP5, NCSTN, ABHD14A-ACY1, GAST, NREP, MYC, CD40, PNKP, MCCC1, CDKL5, GIP, IRF5, TBC1D9, CD27, NAA10, GRM1, GBP1, FGF7, PLAA, KCNMA1, CGB5, RIPK1, C1S, DYRK2, ALX4, FBXO28, FAM149A, RELA, ACP1, ALG6, CEBPB, MAX, ITK, DCX, C8A, GRIN2B, EMB, IFITM2, TASL, RNH1, TLCD3B, STX1A, MEIS1, RSRC1, PCDH12, CACNA1G, TNFRSF10A, CR2, CASP12, S100B, SLC9A1, TGFB2, PTPRB, ANK1, GABRG2, PSTPIP2, KCNQ5, CYP7B1, PEX5L, HLA-DPA1, VAMP4, SRPX2, CEBPD, STAT3, FGD1, OTUD7A, GLRX5, VCL, ITGB3, OR52B2, SCN3B, TMEM70, ANGPT2, ABCB7, TERF1, GSTM1, ATG5, TAAR2, NFIX, POLR3B, ATP2B1, CCHCR1, PTPRC, CASK, KCNQ4, SOD2, NBN, TTC3, SEMA3A, C16orf54, TLR2, DCAF7, SLAMF6, ATP8A1, MTCH1, FADD, NSD1, SCN1B, ZNF302, HMGB1, CHI3L1, CHGA, PRICKLE1, GJD2, VPS52, MREG, CNGB1, PRRT2, CARD14, CD180, COL4A6, UGT1A6, IKZF1, ARFGEF1, DNMT3A, CASP1, DAG1, MBL2, NFU1, CACNA1S, CA3, MTMR7, SLC16A12, MLXIPL, TLR3, COMTD1, POGZ, TTN, IL2RB, ADAT3, CXCL12, SCN2A, PMS1, FLT1, MOCOS, TBL2, CLCNKB, CD72, EGFR, SLC15A4, IGFBP6, NTRK1, XKR6, ZNF677, ANO5, SLC19A3, UGCG, KRAS, P2RX3, MCCC2, CDH9, RBCK1, RPLP0, HSPD1, MARCHF1, DIAPH3, NFKBIL1, PSEN2, MED22, NPPB, IL7, SPTBN4, COG4, LGI1, SOX2, NVL, STX2, ATF6B, BRCC3, CHRNB2, CFB, IL3, ZNF713, VPS53, RAB6A, BLOC1S1, UGT2B4, PIK3R4, HUS1, DNAJC24, STXBP1, TCN2, OTC, ACHE, CD8A, BAZ1B, PLA2G2A, PLA2G6, UBE2K, PTX3, NFKBIZ, TJP1, LPIN1, NAT2, PRKD1, LGALS1, MED11, GOLGA4, COL1A2, PBX1, IL26, PLA2G7, MMP3, NAXE, ACADVL, IL12RB1, SRGAP2, ACADS, NFYC, JAK1, CFAP299, MOV10, SAA4, SYTL4, ASPA, DPP4, LBP, FGFR2, PCDH11X, TCF12, CDKN2A, POMC, CD84, BCKDHB, KCNK12, ALMS1, IL1A, SLC25A10, YARS2, ANK3, IRF3, DEFB1, SSB, RBFOX3, SEZ6, PDHX, CDC42, CST3, CHRNA2, MT-ND1, TFRC, WDR11, XAGE3, MAPKAPK2, C3, NPTXR, GABRA6, TSEN34, SATB1, XRCC1, TCF15, CHD2, CNTF, BCL6, FN1, HSPA1A, DRD3, BAX, IL17B, ZDHHC9, ARHGAP15, DYNLL1, ADGRV1, SLC6A6, CYP2C8, GRIA1, SECISBP2, MYD88, RFX7, HEMGN, GBA1, SRSF1, BID, SLC30A3, CCDC88C, LUZP4, KCNU1, ABCC2, CCDC148, SKIC2, RAG1, STRADA, ABCA4, ERLIN2, FKRP, EIF3H, DLX6, CALB2, CALB1, KCNS3, KCNC2, ELANE, SQSTM1, P2RY1, SLC25A11, ADIPOQ, PCDH9, PHIP, PGAP1, MTMR10, TLDC2, CDC25C, PGR, GAA, UBE2S, PGLYRP2, AGTR1, STXBP2, KHSRP, FGF2, UBA5, TYR, FGB, ACTA1, ELP3, ZNF142, CYP2A6, COL3A1, CRH, ASXL2, MT-ATP6, FUCA1, EPHB2, PIGP, SLC7A7, MEN1, SERPING1, PF4, TAS2R16, EPRS1, PDYN, IGFBP2, GRM4, ATP13A4, IL10RA, NES, CTSB, CFHR5, MASP2, IL1RAPL2, UBA1, SNX14, ZNF358, WTIP, RPLP2, TSPAN6, MVB12A, GPR152, CAPNS2, GCNT2, SERAC1, GLG1, ANGPT1, PTPRZ1, HAVCR2, NCF1, PIGT, CACNA1E, HLCS, DAPK2, PLK2, IGF2R, TKT, ATP1A2, PGAP2, CTSG, CMIP, SCN2B, TRPV4, MOCS2, GLUL, SPTBN2, FURIN, SOX3, HSPB1, VSNL1, GJC2, ATF4, ARG1, POMGNT1, VEGFA, SAA1, UGDH, VTN, MCM5, CRELD1, ERCC1, KCNMB3, ARID1A, LTK, GPT2, M6PR, SIGLEC7, STX11, AFF2, ARHGEF15, C5AR1, CLEC5A, F2, NDUFV1, MT2A, CYP1A2, FREM2, SLC5A10, ECHS1, HLA-DRA, GASK1A, TBC1D24, AURKB, IFITM3, SYNJ1, FTL, KLHL2, GABBR2, VPS33A, CXCR4, MFSD2A, LIAS, PKN2, LRP1, FBP1, BBS4, MED13L, HSPA8, BDNF, PCK1, MRC1, PIGM, SUMO1, ALDH4A1, SPAST, CHD8, PUDP, COX18, PEX19, GALNT3, SYT1, DPH3, LGALS3BP, NOS1, CCR5, GARNL3, GSTT1, KCNMB4, NIPA1, BACE1, QTRT1, RBFOX1, IL5, TM2D3, IL21, CPT2, PCDHGA1, ATP2C2, CAT, RGS2, THY1, FARS2, MMP8, DYNLT1, ALYREF, NBAS, CSF3, CSF2, CXCL10, STX1B, AP3M2, CSRNP3, GNRH1, SUCO, SLC25A19, FOXO1, GPR18, CPOX, RPL7, NQO1, CIITA, P2RX2, PET100, CD22, U2AF1, SPECC1L, GRIA4, HMGCR, ACE2, YWHAG, GABBR1, TSEN15, LY6D, FTO, ABCC1, TRIML2, CBS, KRT18, PTEN, PUS3, SLC44A1, CLEC7A, SCN4B, SETD5, FGF17, PANK2, GRM8, TNNT2, XPNPEP2, F5, LGALS3, GPR37L1, SIX3, AXIN2, HBB, KCNH5, ALAS2, LAMP1, EEF1A2, PLCL1, SHFL, TNMD, NEU1, CTU1, AMER1, ALS2, MMP9, TLR5, KCNA4, PIGO, PPBP, PSMC4, SAPCD1, TRPS1, GJB1, TICAM1, TRPC3, HBA2, EMP1, AHDC1, DYSF, NRXN2, LYN, ILDR1, LARS1, ZBTB21, TREX1, BLTP3A, CREM, RAD51D, PIGH, UGT1A7, PLCG1, DPEP1, ITGB2, TPP1, PCDH10, GAS6, FCN2, ST8SIA2, CNPY3, TBR1, KCNAB1, IL1RAP, KCNT1, ANXA1, TLR8, PIGQ, HNRNPH2, THBD, GRM5, TXNRD2, CXCL16, QDPR, GPRIN2, FAN1, HSF1, IL17F, GSTM3, SNAP25, MCPH1, DEAF1, PGAP3, WAC, DPM3, LGALS8, MXI1, FAAH, LIPT1, VPS54, TPI1, SCN4A, SLC25A47, KLF4, EDC4, GOLGA8J, CPS1, RNASE3, DYRK3, ECHDC2, PCSK9, HLA-A, CYP3A5, GALC, CIDEC, LARS2, IL12A, OLR1, OR6P1, ME2, COL10A1, COLEC12, EIF2AK1, COX14, PRODH, ERICH6, SIRT4, ZEB2, NAGLU, ARL6IP1, RAB11A, CD34, EMC10, CXCL1, HADHA, ATM, MX1, NEUROD1, FGF14, EIF2S1, ELP2, TNFRSF1B, PANX1, GARIN5A, GABRG3, CX3CL1, MTCL3, PCLO, UQCC2, TRNT1, GATM, KCNT2, GPHN, ZNG1B, SIRT6, GRN, DYRK1B, PCDH8, CXCL13, CNR1, DKC1, GRIN2D, STK39, RPSA, SLC9A7, PIGY, TNFAIP3, ST3GAL3, AASDH, P2RY2, SLC46A1, CD86, FAM89A, REC8, OPHN1, PARG, CHRNE, RPL36A-HNRNPH2, GABRP, C4B, MOCS1, MICU3, TRPV3, GP1BA, IL17C, EIF2AK2, HLA-C, FANCL, PGF, CLCN4, TAF13, SMPD1, FA2H, SERPINA3, NOTCH1, GCH1, TEKT5, SAT1, IMPA1, EXT2, ENO1, PC, CD247, LIN52, ZGLP1, SERPINA6, GABRA5, LGI2, FBXO3, CAMSAP2, KCNQ3, GTF2IRD1, TCL1A, LACTB, GSR, CHAD, ID2, CXCL2, PELI1, PPIA, PARS2, F8, MYL3, ERAS, CALCA, IDUA, ADAMTSL1, VWF, PCNX1, GABRR1, SCARB2, TNFRSF11A, FBXW11, ALDH7A1, RB1CC1, DPYS, C2, UNC13D, STX4, THUMPD1, A4GALT, ZNF599, KCNB1, TET2, PTK2B, VN1R4, CHKA, PACS2, SLC25A53, ANK2, PLAUR, CACNB4, SLC9A6, TMEM11, PIK3C2A, ATP6V1A, SRP54, CDKN1B, UBTF, C4BPB, HLA-DQA1, CA11, RAD54L2, HSP90AA1, APOA1, C11orf65, NDUFAF5, ZBTB18, ELP5, SIGLEC8, CACNG3, DPP9, TGFB1, ANKRD46, ZFP28, IRF6, SLC4A4, JRK, MSH5, SLC8A3, CA7, PARP8, IFITM1, CDON, NFKB1, CDKN3, IL19, SCN3A, LCN2, MICB, LRRC7, CYB5A, MLYCD, MTMR3, MSN, CLCN2, ADNP, DDX60, NEUROD2, OAT, IL10, HPF1, PIPOX, CCL11, CNTN1, SLC19A2, NSF, SELE, ERC1, SERINC2, HNRNPR, NR1I2, ENG, SYN1, CCL17, ERBB4, TNFSF13B, TMSB15A, TACR1, MTMR9, ROGDI, SH3BP2, HSCB, DXO, AGRN, CREB1, VMA21, CSK, GLDC, EPG5, ARHGEF2, AGT, NOS2, SCO2, AGO1, MDM2, CYP19A1, MBOAT7, ALCAM, NPC2, TRIM21, CAMP, KIF22, WIPI2, TACO1, TAS2R39, GLI2, SNRPD1, EHMT1, RXYLT1, GTF2I, LRP1B, GFAP, SGCZ, PCDHGC4, UGT2B15, ASS1, PTGS1, APLF, C1QB, TPK1, JUN, BTNL2, DCDC2, POR, MBD5, RNF166, CNTN4, GJA1, ATP1A4, GOT2, SLC4A3, MED30, S100A8, PIN1, DNASE1, GABRA3, IL6, GNAO1, XRCC3, IL20, PSAP, CLDN16, LEP, BAG6, NCAPH2, FOXO3, AHSG, P2RX7, ATP6V0C, CYP17A1, GAD1, RAB7A, RNASEH2B, HNRNPAB, NFKBIA, SLC6A13, HS6ST2, COG3, DTNB, CACNA2D2, SLC9A3, ALDH5A1, STH, ATG9A, CXCR2, MYL9, FCGR2B, RPS3, NAV1, ISG15, PIGW, WIPI1, CD4, CFI, CYP2D6, TBP, CLEC4M, CCR7, IL12B, AXL, FGF12, HIBCH, CRYAA, DHPS, ALDH3A2, ATP1A3, PYY, PXK, DCAF17, S100A9, CDK2, DDIT3, SENP8, SPOPL, NAXD, MT-CO3, CR1, AVP, IL37, AUH, FGF13, LDOC1, BMP1, OTULIN, TCF19, SYT2, IL2RA, KMT5B, LRCH2, DCAF8, RAB27A, UBR4, MLF1, SOCS3, TUBA1B, RAG2, ANKH, ACY1, SLC4A10, IFNG, CD274, LY6G5B, GATA3, EIF2B5, DGAT2L6, DOCK10, BSN, PDCD1, FAHD2A, PIGV, MEIS2, TSPAN7, LBR, SPARC, ZHX1, ELP6, NIPA2, RBFOX2, ACTC1, OARD1, PCDH7, GRIK1, POLG, CHTF18, CRYGD, OR2T34, CPA6, DPYD, SLC19A1, CD40LG, BRPF1, MAP1B, NIPBL, MMP2, FCGRT, B3GNT2, SLC47A2, IL22, PER3, HAVCR1, SAMD12, ADAMTS13, CD46, HSPA4, MB, GPR55, GOT1, ACSM3, DECR1, CD36, KCNA2, TTC32, PSEN1, SLC31A1, TNFRSF13B, CD38, GMDS, GZMA, TNFSF8, GART, DEFA5, TNIP1, AVPR2, FMO3, RECQL4, SHROOM3, HADH, IL7R, NLRC4, DNM1L, AP4M1, ALG9, CHRNA4, MDGA2, FANCC, CASD1, FCGR2A, PDPK1, BPI, APOH, ARFGEF3, CDH17, DDX11, CYP2C9, CS, CCKAR, CYP3A4, CYFIP2, PIAS1, IL4R, GRM7, ARHGAP11B, DARS2, CD69, LNPEP, CAPN2, CSF2RA, TNF, SYNJ2BP, SCN11A, IFNA1, CADM1, GTPBP3, HLA-B, SLC35A2, BRAT1, TPMT, ATG12, GTF2H1, TTC21B, YPEL1, SLC35C1, PKN1, THBS1, IL33, TNNI3, SLC29A3, NTNG1, CYCS, CAMK4, OR4D6, ARX, IRAK1, SCN8A, PRICKLE2, SCGB2B2, SULT1A3, EIF2B2, FSTL1, TF, IL1R1, AXIN1, TNFRSF11B, MIF, CLTC, SLC25A2, ALG2, CHRNA7, MYO9A, FCRL3, NPY, IVNS1ABP, CCR6, TTC4, PCGF5, FAM216A, LINGO1, MEF2C, TRMU, CHAT, MRPS30, CARMIL3, GABRQ, COASY, MAF, PAXX, TREM1, WHR1, CD59, C1QA, TLR4, CD244, ZNF135, PROCR, ATP6V1B2, DYRK1A, GRIN3A, SIK1, FOS, SCN5A, HNRNPA2B1, AARD, PON1, SEPSECS, IL1RN, PIGL, PLEK, HTR3A, C1R, CPT1A, ATRIP, DOC2A, VN1R2, TIMP1, SLC1A2, FLRT2, MYH9, LTF, KDM6A, ICOS, ABCC9, FAS, FAM50A, BRWD3, TRAF6, KCNQ2, TLR7, PRKG1, CYP2B6, UQCRFS1, P2RX1, COL4A5, ATN1, PSME3, IFNGR1, ALPL, ABL1, CIZ1, RNASEL, COPS5, PHRF1, PRDM1, RASGRP3, SELP, DPT, SLC6A11, ABO, DNMT3B, AGTR2, EDNRA, SST, PSORS1C2, PMM2, ITIH4, CYP2C19, SLC17A5, PTPN6, CDK6, TRPV2, POMT1, IMMP1L, NR1I3, GAMT, PTPN22, HCN4, NFE2L2, HLA-DRB5, HRC, VPS16, OAS3, AGER, TRAF1, SULT1A4, FAR1, TTR, COG1, AZU1, LACC1, CXCR5, RHD, SNX27, OSGEP, NDUFA9, IL9, RNPC3, IL25, CCT7, ATG2A, FANCA, IL36R, NIPSNAP3B, TNFRSF17, VPS33B, TAGAP, KCNC4, TMEM151A, STAU1, HERC1, PSMB8, F9, AFP, SIGLEC5, PCDH15, DERL1, CP, IL4, RASSF5, TBC1D14, CSN1S1, GGT1, RFPL2, SLC2A1, CSMD3, MPP1, KCTD7, KLHL42, NADK2, CAMK2A, PNP, IL23A, OR10S1, GCDH, P2RX6, SUOX, ROBO2, FASLG, HNRNPU, EPM2A, MEFV, PSORS1C1, CHIT1, NOP9, HECW2, POLGARF, GPX3, NECAP2, CBX5, IL21R, LLGL1, IFNB1, DPCD, SLC12A5, PDE4D, CXCL8, FDXR, HMGCL, CCNI, KCNJ10, ITM2B, PRF1, ZNF181, VPS37A, HGD, GNB1, APOL1, HLA-DPB1, CFAP44, POP4, SLC22A5, DHFR, CADM2, LYRM7, CHPF, ESR2, ERBB2, IAPP, C6orf47, UTP23, TYMS, PNISR, ZBTB24, MDH2, CD5, ZFAND4, C1QC, GBA2, RETN, IL36RN, TNFSF4, TNFRSF8, TSEN2, TRAK1, DHX16, GRIA2, HMOX1, CACNG2, PDGFRA, KCNA1, ACADL, CCND1, SLC30A10, TIMM50, AP4S1, PGM3, ALB, FBXL4, IFT81, GRIN1, FLT3, SLC25A29, CUL3, SLC6A1, ETFDH, STXBP3, SCCPDH, SYK, IFI27, VRK2, TNFRSF4, VASP, HAMP, JAZF1, POLL, TALDO1, TDRD7, FHL1, NME1, CAV3, CCR1, CAMK2G, LPIN2, EPO, SLC13A5, KCNQ1, CLN5, CD52, PACS1, SHOX, GLA, BRD2, COX5A, ALDH18A1, PAX6, ABCD4, PPP2R5D, PANK1, DENND5A, CEP152, OPRM1, TIMP4, C5, YY1, ETFB, PIGB, HBG2, NXPH2, RANBP2, ABCA1, SLC18A3, ATG16L1, NECAP1, PNKD, FLT3LG, TMPO, DDX39B, MECP2, ACAT1, GTF2H4, EMX2, TAF4, GPX1, CD80, IDE, PLCB1, CFTR, GUSB, NAGS, UPF1, SARS1, IL17A, CD14, PAH, HTRA1, NUDT5, CASP8, ITGAL, ALG12, KDM4C, IRF4, CD44, ITPKC, MAPK1, BCL2L1, SZT2, BRCA2, AIM2, CASR, FREM1, SLC22A14, DHTKD1, GRIN2A, PTHLH, WDFY3, P2RX4, RAB7B, SLC25A1, HIKESHI, MYH7, DMXL1, F7, TEKT4, SLC5A6, TECPR2, GCG, BCL11B, ICAM1, PAXBP1, ALDH6A1, SCN10A, CSF1, STMN2, GABRB1, SCN7A, ALG13, HCFC1, SETBP1, SRC, MECR, PITX3, SLC25A38, AKAP7, FGFR3, CHRNB1, PCDH17, ACO1, THPO, TSPYL4, ACE, CLEC6A, SLAMF1, TPO, TNKS2, ERC2, EDNRB, COG7, UMOD, CACNA1I, KLRK1, STAT4, ABCB1, ICAM5, REP15, SSRP1, CLCN6, RNF169, TNFRSF1A, C4A, SYT14, GHRL, CDK4, COL11A1, ZFYVE26, MOG, ACTRT2, PAK1, ADSL, TLR6, PRTN3, SLC35E3, CX3CR1, TSC2, CHEK2, LIPI, MT-CO1, PLPBP, MERTK, IDS, ASL, RYR1, GMPPB, NHLRC1, VIM, PSTPIP1, GATA1, CNKSR2, MBP, NAGA, SH2D1A, HERC2, HLA-DMA, CSNK1G2, AKT1, PICK1, PTGS2, NSUN5, NLRP12, SLC25A20, TBX21, LMNB1, GABRR3, PTGES3, RAD51, IL15, GLS, LIX1, SLC26A1, TSEN54, PNPO, LY6G6C, PUS1, A3GALT2, WDR26, DNM1, MDC1, FMR1, GSTP1, GABRB3, COG6, GABRE, CEMIP2, GPT, SCN9A, HTR4, ARHGEF9, AQP2, TYMP, RIGI, QTMAN, DDX54, METTL23, MAFK, SPIN4, TIA1, KRT3, PLA2G4E, LSM2, RASGRP1, ELN, ZNF668, FOLH1, RAB5A, IL1B, FRRS1L, GZMB, CCR2, MTMR14, SNRPN, LGI4, SFXN4, TDG, PPIG, RAN, RAP1A, SLC12A2, SLC13A3, NTNG2, ADAM22, HP, AP4E1, F11R, RIT2, ANKRD11, CACNA1B, MCCD1, COL13A1, SLC5A11, RTL8C, IRF8, ADPRS, KYNU, WDR45B, SIX4, EZH2, CARD9, NFASC, AP4B1, HACD2, P2RX5, P3H3, PDE2A, UNC93B1, SNRNP70, SLC25A31, RELN, KCNIP1, VIPR1, SV2A, CCDC90B, PNPLA3, RHOA, FOXG1, PREX2, RARS2, BCHE, SCN1A, FBN1, PRDM16, NRP1, EGFL8, HNRNPC, MYH6, HRH2, ARRB2, MT-ND5, TP53, GSN, INPP5D, STAT2, RO60, FLAD1, COQ2, VPS11, IL18, GABRR2, DEPDC5, GSS, PCDH18, ACTB, ADAM17, XK, ANXA2, LONP1, SERPINA1, SLC12A6, CCL4, CAPN3, CD28, ITPA, HDAC8, SDHB, UGT1A9, SCNM1, TYK2, IL13, MASP1, USP3, ETFA, GPBP1, PIGK, BECN1, CTLA4, TAFAZZIN, UGT1A1, ATRX, PLA2G4A, CD68, ADPRH, SMC1A, PDGFRB, PTGER3, AQP4, STX7, HLA-G, IL16, IFNAR1, STAT1, NTF3, ANKLE2, AUTS2, OR11A1, OPA3, PBX2, ADM, IFI44L, PCNA, OXCT1, UNC80, GABRD, CNTNAP2, ITGAX, CD55, C1QBP, EDN1, CCL2, TMEM165, CLEC4E, TAP2, CYBB, ELP4, RPL10, ATP1A1, PAQR8, ENOSF1, NRXN1, GABRG1, IL2, FOXP3, MLC1, TRPM3, RPS6KA3, SOX17, FCGR3A, VPS50, TRIM26, CALR, CYB561D2, TEKT3, CARS2, BRCA1, MYRF, IRF1, LY9, CACNA1A, HCN2, ZNF23, UGT1A8, CACNA1C, CNIH3, AP3B2, APOE, SMC3, SLC6A8, CD177, NPC1, KCNK9, MLN, IL34, IMPA2, RAF1, RFC2, TOP3B, UBE3A, LEMD2, PLAT, MMP1, MATN1, PACRG, RORB, EIF2B1, CCL8, ARSA, C19orf12, VAMP1, CELSR3, GABRA1, PMPCB, KIAA0319, MVK, KCNV2, KCNH1, ETS1, APCS, UNC13B, EIF2S2, BRAF, AMD1, PRKAG2, F2R, MAP3K9, MDH1, PIGG, AMN1, BSCL2, MPO, PGK1, AASS, HTR1D, CD79A, FGA, EP300, COG8, CD209, SGCB, CILK1, SLC32A1, HAPLN1, GABRB2, PEPD, F10, EIF2B3, DMXL2, SYNGAP1, WASHC5, PYCR2, KCNH2, INS, ITGAM, SCRIB, KLRG1, KIAA0319L, PLAAT5, NLRP3, POMT2, HLA-DQB1, NR3C1, PIGA, PDHA1, IRF7, BAHD1, PPARA, SLC17A7, ANXA5, GPANK1, PARP2, SERPINC1, WASL, CCL5, NPRL3, OR5K1, CASP10, ERVW-1, VIPAS39, SI, IL11RA, LTA, SEMA6B, KLB, PTPN11, OTOF, DENND4C, HGF, ALK, UNC5C, MGMT, TGFBR1, TBL1X, EFHC1, EDN3, KCNAB3, CDH1, COG2, HTR1A, VCAM1, TUBA1A, TBC1D22A, ARHGAP31, DDX41, ARV1, CTDP1
Column: 13020_2024_949_MOESM2_ESM.xlsx-collected_targets-febrile_seizure

Genes (441): P2RY14, CNR2, GRIA1, FBP1, AURKA, SI, PIK3CA, MAPK14, DAO, PNP, RNASE2, CCR1, SOAT2, PGR, RNASEL, KDR, TRPV1, PDE2A, OGA, GRIK5, HK1, PPARD, EIF4E, CHRM5, CCNT1, ADCY10, CASP6, IMPDH1, P2RX1, LGALS8, P2RY6, MAPK10, CA13, ITGB5, CDK4, PTPN22, TRPM2, PRKCD, RARS1, RXRG, DNM1, LPAR6, ADRA1A, CCNA2, CHRM3, ALOX5, DRD1, ST6GAL1, KDM2A, CA4, CES2, GBA2, FHIT, FABP2, CYP19A1, HDAC1, GLUL, FNTB, SSTR3, GANC, MMP8, PDE4A, DTYMK, SLC1A3, ATIC, EGLN1, AKR1B10, CASP7, TYR, GLA, PTGS1, SLC6A1, ITGA2, SELP, PYGB, FABP4, SSTR1, GRM3, CA6, SSTR2, ODC1, ASNS, EGFR, ABAT, KCNH2, CDK2, SSTR4, RARG, FABP1, CA12, HTR2B, EPHX2, FDPS, CACNA2D1, PTGIS, HTR2C, ITGB3, FNTA, PYGM, CCNB1, GRIA4, GYS1, SLC1A1, IL6, THRB, FGF2, POLD1, CA7, PTPN11, DRD3, PLA2G2A, EDNRB, FLT1, P2RY1, PDE6D, AKR1C2, PLA2G1B, CASP3, PTGDR, NR3C2, SCD, SETD7, ADORA2B, ABHD6, PSENEN, LDHA, PRKCE, SLC22A6, CDC42, CHEK1, PTGES2, PTGER3, ICAM1, P2RY2, P2RY10, PTGER2, CD38, SLC29A1, GANAB, SOAT1, TRPM8, SETD2, KDM4E, EHMT2, PTPN6, CASP2, FAAH, SLC1A2, CHRM4, CYP51A1, RARA, TK1, PYGL, IMPDH2, HSPA8, CASP1, FGF1, PIN1, FFAR4, FABP3, ITGAV, PDCD4, GRIA2, LGALS3, LGALS4, NTRK1, IGF2R, ADORA3, DNPH1, PPARA, UMPS, GSTP1, CA5A, CYP26A1, PPARG, ADORA2A, CA9, MMP13, POLG, LPAR5, TRPA1, LPAR3, POLB, GRM2, ENPP2, PLA2G10, PIK3R1, CHRM1, CCND1, CDK1, DHODH, STS, PTPN2, HNF4A, BMP1, CYP2D6, GLRA1, ACHE, GABBR1, ESR2, CCNE1, INSR, MMP9, GSK3A, MTAP, ADORA1, VEGFA, GLB1, P2RY4, GCG, PREP, MMP3, SRD5A2, FABP5, ACP1, LPAR4, TK2, SLC6A2, RNASE1, LDHB, GFPT1, DGAT1, SIGMAR1, MAPK3, OPRK1, ADRA1D, FDFT1, SLC16A1, MLNR, PRMT1, CDC25B, CTSA, PTAFR, ENPP1, PTPN1, UGCG, SHBG, AKR1B1, ABCB1, EP300, PTGIR, NCSTN, F2R, NR1I3, NR0B2, SLC6A3, ELANE, ABCB11, ITGB2, HSPA5, POLA1, P2RY11, HTR2A, EDNRA, LPAR1, ABCC1, PTPRC, PTGER1, AKT1, CDC25A, AGL, HPSE, GAA, P2RY12, ADAM17, HSPA1A, MAPKAPK2, PIM2, CPT1A, S1PR1, MMP2, CDK5, NTRK2, CYP2C9, DAGLA, APH1B, NR1H4, TKT, GRIK1, NPC1L1, ESR1, PLCG2, EHMT1, RARB, CNR1, DPP4, GGH, NOS2, LTB4R, PTPRF, SQLE, HEXA, WEE1, GAPDH, RORC, PTGER4, PDGFRB, PARG, KDM4C, NOD2, PTGDR2, AMPD2, PTGS2, GPR34, G6PD, AKR1C3, MAPK1, ADRA2B, HSD11B1, BCHE, SLC6A4, GSTM2, HPRT1, KMT2A, HTR6, CYP17A1, ROCK2, GRK1, DHFR, ACE, PRKCA, SLC5A2, PRKACA, B4GALT1, PRKCH, AGTR1, GPBAR1, HLCS, CA2, GPR55, RXRB, RHOA, HSP90AA1, MCL1, ITGAL, CASR, APEX1, ADA, DUT, FOLH1, PDE5A, ADSS2, APH1A, TYMP, SLC22A12, LPAR2, MMP1, GGPS1, FGFR1, ALOX15, AR, TBXA2R, PTGFR, CMA1, RBP4, LGALS9, GRM6, ADRA2C, PTGES, AHCY, HK2, ADRA2A, PLA2G2C, PDE4B, CCKBR, ADK, SERPINA6, FFAR1, HMGCR, FUCA1, CA1, OXER1, FUT6, CYP26B1, SSTR5, BACE1, PGD, SRM, PTPN7, RXRA, MAN1B1, SLC28A2, CD81, GBA1, TBXAS1, HEXB, IKBKB, HTR1B, THRA, CTSG, CCNB2, PLA2G4A, IDO1, PSEN1, GRIK2, AMD1, RORA, HSD17B1, F2, NR3C1, METAP2, CASP8, CSNK2A1, STAT3, CA5B, TERT, DRD2, CHRM2, CA14, JAK3, DAGLB, GPR174, MDM2, ALOX12, MAG, NR1H3, ADH1A, MGAM, PDE4D, CHAT, GRM8, TNF, DPP7, TOP1, OGT, TYMS, ALOX5AP, RORB, RAC1, CDA, AMPD1, ITGB1, DOT1L, SRC, PRKCQ, KDM5C, ITGB6, HSD11B2, CYP2C19, CARM1, TOP2A
Column: 13020_2024_949_MOESM2_ESM.xlsx-collected_targets-biomarkers

Paper: PMC11149251
